Paper: PMC8773395 (part 1 of 4)
Source: Rummagene, which extracts columns of genes from supplementary tables. Genes are given as human symbols even where the study used another organism, and not in the table's order.

Column: 13577_2022_672_MOESM4_ESM.xlsx-NONREDUNDANT_TARGETS-ARTICLE_TITLE
Caption: Supplementary file4 (XLSX 143 KB)
Genes (2313): SP3 EIF5A FGFBP2 ING3 CSMD2 RAP1A EDARADD CAGE1 FBXO11 NME9 ADAR FCRL4 CHD3 E2F7 EPS8 ANKUB1 NDUFAF2 COPS2 EPRS1 ABRAXAS1 HECTD1 RLIG1 CDK13 PSME3 SEL1L CPD FANCF ACYP2 FBXO30 PPP4R3A MBD1 SLC49A4 ZNF677 EPHA4 A2ML1 ULK3 NRXN3 MDM4 TCAF1 ATP8B3 NBPF11 KRT80 MSL1 ZNF511 DRC4 PI4K2B SOX5 RNF213 ZFC3H1 NSRP1 N4BP2 SLC16A6 LRRC49 SLC2A4 KCNB1 POLR1D KCTD4 SERPINE1 TMPRSS11B FKBP15 TANGO6 CCDC30 NEDD1 SSBP2 TPX2 PLCL1 CUL9 MYO5A GPD2 RYR1 RBM39 PTK2 ID4 ZXDB FOXK2 LRIG1 IPCEF1 GEMIN2 HMGXB4 SYNE1 NBPF20 TBC1D8B GALNT2 MRGPRX2 SLC7A11 NIN TMEM106A VPS50 RHOU PPFIA1 FOS CCDC191 CCDC15 WBP1L LRRC36 HOXA13 DAAM1 HMBOX1 PREX2 ZC3H7A FNDC3A NAB1 STK38L SMIM5 TSNAXIP1 SAR1B MEF2A TMEM87A ZCCHC4 MBOAT1 TRAF3IP2 NKTR BPY2C KCNC1 CSNK1G2 SLC18A2 CALML4 WDR75 TBCK TIMM29 KDSR HAL PATL2 CARM1 TMEM182 PAPPA NEGR1 FOXO1 MTFR1L ZNF721 GPRIN3 IL18BP RAB11FIP2 PLEKHB2 SREK1 EML6 TLCD4-RWDD3 ZNF276 RCC2 SLFN13 ST6GALNAC3 AIPL1 ATP5PD MIER3 RGSL1 TRIML2 MINDY2 CHUK WNK2 KDM3A ZNF277 TGS1 FRA10AC1 ARID4A GSTM2 SNX10 ZEB1 AXDND1 STRIP1 IKBKB PDE1C FSIP1 TNFRSF8 WDR3 HUNK EMP1 MSH6 LIN28B PCDH7 GLIPR1 DDX41 TOGARAM2 SERPINB13 TRPM8 DSPP FLI1 SMC1A ARHGAP21 AGFG1 PRR14L GLCCI1 BNIP1 SLC5A10 APLP2 ELAC1 ZBTB1 RABL2B BRD10 MPHOSPH9 GRAMD1B CCNT2 CFAP96 NFASC RASGRP1 SKP2 QRFPR EEF1B2 CT47A4 ABCC4 MTFR2 SYAP1 LZTFL1 CNPPD1 AGAP1 HLA-DRA CT47A7 GXYLT1 UACA DR1 CREBBP MPST NEXN FOXP1 MORF4L1 MANF SLC35G3 IL1RAPL1 MKRN3 MIER1 PAG1 HAT1 EHD4 ATP8A2 SHISA7 ZNF554 AICDA ZNF608 PLEKHG1 SMARCA5 TUBA1B RYR3 PRR29 LEMD3 GK5 MTMR4 CRYM INPP5F SYT2 CCDC14 IPO8 FPR3 PAM GUCY1A1 USP13 SMU1 MPP7 SLC25A30 MTM1 ZNRF1 ALG11 ZYG11B VEZF1 PGR RAN PSMD7 MCCC1 WNT2B PCDH9 CNST RFXAP NFAT5 CCKAR BCLAF1 NAPG APBA1 GMEB2 KHDC3L SPDYA RAB31 ANKRD10 LMO4 FLRT2 HIF1AN PIK3R3 CEP57 LHX4 NARF SANBR ABHD13 SRGAP1 HERC2 RAI1 SNX27 GOLGA1 CHSY1 ADGRL4 ZNF827 CAMK2G GRIK2 RSPO3 FAM110C CEP89 FAM227A CALCOCO1 RBM6 LUC7L3 UTP14C TBX5 DLGAP2 CCDC18 PRRG4 SAFB TSPAN2 MIP CEP162 CHD2 PIGS MGA RAF1 ARHGEF10 CALU YTHDC2 WDR19 CHCHD3 ATP2A2 GOLGA6L6 GTF2E1 PYURF SUN3 ARRDC3 DCTD RIPK2 ITPRID2 ZWINT IMPG2 SPATA20 PPP1R12C TDRD3 SLC11A1 FGD4 HSFX2 SLC7A1 ERG TMF1 CSPP1 CEACAM16 CDH8 ERCC2 DNAJC21 ZFPM2 MTPN RTL3 TSN HTR4 C11orf58 LGSN TNFSF15 EXOG TMEM68 CCL25 ENAH INHBA CT47A9 NLGN4X DCHS2 PRR20B EFNA5 FES PPP1R21 CT47A3 ALMS1 GOLGA6L1 MARF1 SNCA DOP1A BICC1 IGFBP5 LCOR GSDME FHOD1 MSI2 LHX6 RAD1 CELF2 PSIP1 TMPPE CMC2 NDUFAF4 EGFR FRMD4B CCDC66 GAD1 STON1 SIX1 ZNF678 THRB COL8A1 COG2 FAM187A HOXC9 REPS1 SRSF7 SOST DDX6 TENT4B SGMS1 IDE PIK3C2G LENG9 UBN2 XKR4 HNRNPA0 EIF5 UBA6 TMED7-TICAM2 UBR1 TMEM232 PPM1F TTC19 NBPF3 TAF8 VAT1L UGGT1 ACTR10 SLC25A26 ILDR2 NEXMIF PRKAR1A COP1 STXBP1 DNAI2 SERTAD4 DYNC1H1 PARP3 GKN2 RBX1 WASHC4 HSPD1 GOLT1A SOX7 PVRIG RGS6 DDX49 CCDC57 TAF6 DISP2 KPNA1 IPMK USP7 ANK1 CILK1 PDZRN3 PCED1A CHEK1 KLHL15 SERGEF DBT APEH CERS6 FRG1 MAT2A DZIP3 ZFP28 CKAP2 WNT9B EPB41L5 DMXL2 NCOA2 TNFSF18 PLCG1 GNAL RAD23B GCSAM KAT6B NABP1 MED13 MCFD2 MOSMO PAH CELF5 SPAST ATP13A4 TTC39C THAP9 TTC39B NEUROD1 ST3GAL3 C8orf33 LCA5 DUS2 CLYBL ZNF23 WDR7 RETREG1 TMCO5A NEUROD4 SH2D4B PPCS PHTF1 TMEM170B TSC22D2 C2CD2 CFAP53 PTPRK ZNHIT6 EEF1AKMT2 AIF1L PEDS1 DCAF4L1 C8A ZBTB10 EFCAB5 KANK4 ERI2 ARPP19 TAF12 ZBTB18 ADPRH MTCP1 PPARGC1B FSCN3 RBFOX1 CDK6 LRRK1 FLT3 BHLHE40 TBX3 SMARCA4 GPR158 MLLT3 ARID5B MYCBP ERC1 DENND5B ANK2 TET2 CALHM1 ZNF37A GPR26 ITGB6 TARS1 ZKSCAN1 TTL MRPL35 NRG4 SLC24A2 CASD1 WDFY3 KRR1 WNK3 TEX13B ABCC5 LPP GPSM2 PHLDA1 ZNF223 PPIL3 NCAM1 SEPSECS ZNF292 ANKS1B SGMS2 SRSF12 STOML3 ARHGAP26 IKBKG DCT CNGA1 TBC1D31 CSRNP3 KIAA1549 C10orf62 POLR3E CIPC SATB2 HPCAL4 ZNF84 UNC13C TTC14 PHF14 CFAP91 DPF3 MCIDAS SPATA32 PLTP CCDC70 COL4A5 NUTM2G MTHFD1L RPAP2 KCTD9 TMEM43 ZFP90 HAND1 TXNDC8 FAM169A RPP25 AGO4 GPX8 DCP2 NOMO3 EPS15L1 SKP1 C14orf132 PLRG1 SLC2A1 TTLL5 OSBPL5 NEFH GLS2 STAG3 TNFRSF19 GCC1 DCAF4L2 AKAP19 HSP90B1 RAD54B PREB XG ILK NT5DC4 PDK1 TRIM38 PROSER1 SRF DCTN1 PIMREG ETV3 ZNF280C PRR20E RNF111 DST MCTP2 TNRC6B RABEP1 BPY2B ZNF704 CHD9 DNALI1 MED23 CPEB1 CDH12 INTS4 NBPF14 CUL3 CHML IQGAP1 GART SYT14 GPR153 CCL14 SHPRH SCAI DNMT1 MED19 ETV1 PARP16 FILIP1 ZNF713 WNT3 ZNF207 RAD51AP1 TGIF2LY ZFHX4 ITGB1BP1 ADAMDEC1 DRC2 WWTR1 ARNT UNC80 BCLAF3 ZNF142 GAP43 SPEM2 UTRN RPA2 ZEB2 SPRY2 MAP1B CEP152 DEK SEMA6D PKP2 GPR179 NOTCH2 PMFBP1 POU6F1 RPRD2 TFCP2L1 PRKD3 ZNF532 INO80D AKAP8 FRK RAP1B PSD3 KIAA0513 EZH2 PLXNA4 SH2B1 ATE1 DLGAP1 IPO11 RORB ARK2C ACE2 LRRC10B GABPA CBX1 MOSPD1 FAM78B CEP126 DDR2 EIF4E3 DEPDC4 WDR87 TYW3 C9orf85 TLK1 STC1 H3-3B VANGL1 ZNF281 TSC22D3 CEP120 GATA6 EMP2 OTUD4 FAT2 AGO1 AMOT PLEKHA8 ATF7IP2 SMARCC2 PHF20 FAM107B NUP58 ATIC EXOSC9 YPEL2 BMPR2 LSAMP PLCXD2 TMTC3 SETD7 ZNF710 CNTD1 IQCB1 ZNF460 VPS13A CPEB2 CBLN1 MARCHF11 PPFIBP2 THSD7A ARL10 MIPOL1 RPL3L BNC2 YPEL5 GFRA1 MYH9 RNPC3 TMCO1 RBM20 CFAP90 SLC26A7 ST8SIA1 ABLIM3 ELAVL1 SOX15 ACOXL PRKG1 CREBRF CBLN3 NAE1 ENDOU HP1BP3 MYO18B SELENOI CASK SPTLC2 TPBG NEB SKA2 EMX2 TADA2A TRIM66 SLIT3 ICE2 L2HGDH PURA ENTPD1 CORO7-PAM16 KIF3B TACR2 DNAH3 CDC42BPA DPH6 ITGA6 CELSR3 LCA5L PTAR1 NASP PDLIM7 VGLL2 NTRK2 MARCHF9 GINS4 ASH1L TMEM184B MYO5C OTUB2 MAPK1IP1L RHOXF2 OSBPL8 VBP1 AGBL4 SIX4 DNAJC10 HDAC9 RBM14-RBM4 WWP1 TRPC4 CIP2A CDCA7L RTCA TG GNPDA2 ETNPPL MPHOSPH8 SKAP2 RPS6KA5 FZD4 PACSIN2 VEZT SCX ZNHIT3 RICTOR CCNC NSD2 TRIM52 GPC6 RPP14 RPL13A TMED8 GNAQ PAX8 PTPN2 CHIT1 ZNF653 PYGO2 PDE11A CNNM2 TOX3 UIMC1 MT1M REXO2 AGO3 TRABD2B SIK2 TM2D1 USP54 IGF1 SPATA17 EPHA7 FHL2 MYRIP SDAD1 POM121C TOP1 TEX14 PLAG1 DMTF1 RYK SLC39A6 PRICKLE4 AMOTL1 EIF4A2 MTURN REPS2 EP400 THAP1 CTNNA1 SELENON ZFYVE16 BCAT1 ZBTB39 PURB BICD1 DARS1 OSGIN2 UBR5 HOXC13 TAOK1 MAP7D2 PHF3 HOMER2 SKIL ADAP2 CADM1 TMEM231 NKX3-1 EMB ABI2 MORN5 SMKR1 PHLDB2 UCK2 ZNF527 FAM161A THEM4 TAS2R14 RSBN1 HIVEP2 DMGDH KIF2C PHACTR3 ANKRD34B NDST4 KPNA6 ERP29 TMEM147 FAM76B PCYOX1L ZBTB32 TBR1 POLE CREG1 USP49 PRP4K HACE1 ZNF148 PDYN ANK3 ATRIP COL11A1 VRK2 MTMR1 FOXP2 MCM10 SMPDL3B RPS6KA3 PITPNA CMSS1 CACNA2D1 LRP5 LRRC9 GRIN2B EIF2AK4 GPR75 BRCA1 SAXO6 NPNT GPR82 RDX SRRM1 SF1 ZNF225 RELL1 TMEM184C RBMX MEMO1 GPR173 CT47A10 IKZF5 TSHZ2 ZNF652 SNAI2 ODF2L GABPB2 REG4 PKNOX1 RUNX1 CAPZB CNOT4 ZDHHC9 STAM2 SYMPK MOBP CLK3 IL33 FAM185A SENP7 E2F2 ZRANB1 GRAMD1A F2RL3 PCSK5 SEC24B BPY2 CCDC138 NIPAL2 TES CCBE1 PSME2 ZNF667 SRL TARBP2 ARFGEF2 RNF169 TSPAN3 SPTY2D1 KCNJ10 PSMC3 CD3G KCNH8 ATP10D TEKT2 BBIP1 HNRNPA2B1 ATP6V1C2 MNMIP1 TMEM255A APPBP2 TDRKH E2F6 SLC6A14 PLA2G12B SLC38A9 TAF9B MCUB RBM28 SMARCA2 VPS35 PGRMC1 MIS12 CCL15 TRPM7 SSBP4 FAM219B CASP7 EIF2B5 TAB3 TRIM55 TMX3 ERC2 DUSP16 TAF3 TMBIM6 PIWIL2 DDX39A DTNBP1 CCDC180 PAPOLG BZW1 PPP1R10 PKD2L1 BCL2L13 STXBP5L TSLP GPT2 NEK4 PTCD2 LNPK GOLGA6L2 COPS3 SLC7A2 PLA2G2D HECW1 NAA15 DCDC1 GFM1 PPM1B BCL2L2 ARID1B ATXN7L3B NCKAP1 KLF7 CCDC117 KLHDC10 CRNKL1 TMEM168 GOLGB1 SUPT16H RAD54L2 COL24A1 TPO RANBP17 STK32A PRKCB NUMA1 ABCC9 SPAG16 PEF1 CT47A8 SPTBN4 ATXN3 BOLA1 GCDH ZNF20 SATL1 STS ATL2 ADAT2 IGFBP3 BMPR1A ACTR3B GOLGA4 PPWD1 ASCL1 PPP6R1 CAND1 GRTP1 ESYT3 ATP8B4 STIM2 RAET1E CDC37L1 ARHGAP15 FLNA THOC1 EEA1 ZBTB8B MEF2C ITPR2 SUPT6H NRG1 MTMR3 CDK5RAP3 SNX25 RBMS1 CCER1 WSB2 PCDH17 TRPM1 TBC1D3G JAKMIP2 ANOS1 PARP8 RSBN1L CDC37 DCUN1D1 SORCS1 CLASRP TMED2 UBE2D2 PIM2 CCDC183 ANKRD17 GPR85 CDK12 IGF1R UBIAD1 HECW2 CT47A12 BEST4 POLDIP3 FXR1 RPN2 DEPDC7 SNX1 LRRC19 GOLGA7B KIF5B STX7 CCND2 GLIS3 PDHX TTC7B LMOD1 HOOK3 EED XPOT PNISR TRIQK LDLRAD3 INPP4A HIP1 IREB2 SEC61A1 SMOC1 HHIP RBM8A FAM131B TXK KDM2B DDX11 NOL8 DIS3 MUCL3 ANKRD39 CUX2 PATE4 S100PBP TEKT3 DGKI MTARC1 RBAK CD48 KBTBD7 CNTN5 STARD4 TOP3A DENR CNTN6 FAU MSANTD4 ZBTB43 TNS1 WSCD1 RASAL2 TFDP2 INKA2 NMNAT2 PTPN11 HSPA12A ZFYVE26 SAMD4A ATP6AP2 ZNF471 ENC1 ZNF124 CLDN10 MLXIP FSD1L LARP1 GCC2 ZNF536 SUMO3 ARPC5L BRWD1 CDH6 PRPSAP2 HHAT RHOA LCMT2 MACO1 NSD3 CIMIP6 PSG5 HHLA2 RABL3 ZBTB7C CAPN14 A1CF AFG1L MOK RBM25 TRPC3 MED1 ZNF705G RGPD1 FAM9C NUP37 XPC PRDX3 NOLC1 LAYN WDR88 PCDH15 BIN2 MPPED2 ELAPOR2 KALRN CSNK2A2 ZMYM4 RGS17 ITPRIPL2 MRTFB CD1E AFTPH TMEM132B SMAD4 ACVR2B TSPYL5 IKZF2 SQSTM1 MARVELD1 YTHDC1 EVC2 ATG4C ETF1 DUSP3 HOXB4 PKN2 NRXN1 SHROOM4 SMCHD1 ZFR PLCG2 PROX2 HMGXB3 CARF LIN7B DIS3L2 RASSF6 OSBPL6 MEIOB TADA1 UBC RALGAPB RFX7 GNAI3 MAF REV3L SIN3A LONRF1 KIAA1549L PICALM KCNN3 FUT8 XKRX RP1L1 CSNK1A1 PHC3 DUSP9 PDZD8 SRRM3 XRN1 NCAPD2 TFAP2A RBM41 KITLG SLC8A1 THAP2 PI15 NCBP2 ITPR1 TP53BP2 ZNF839 GOLPH3L ALAD SLC5A12 RTTN TMEM178B DNAJC30 PLCB1 HERC4 RNF138 FGF10 USP37 CLEC2D METAP1 COBL RNF14 GGNBP2 ACSM2A OAS3 LRRC2 ANKRD11 TMEM260 TTC8 CHMP2B KCNJ6 KIRREL1 CSNK1G1 ZNF773 GEMIN4 PRKAB2 TCN2 OVOL2 STIMATE CAPS2 KATNAL1 SLFN5 CBLB DHFR2 ALG9 PRDM6 RPL7L1 RC3H2 MAP3K4 KCTD18 NBPF9 SH3BGRL2 RELN GTF2I CNOT6L MTUS1 TRIOBP PDZD7 ITGB3 SLC30A1 NAA16 AATF SART3 ZNF627 ZNF605 CNTNAP3B MAP3K9 DBF4 AGBL2 DACT2 ZC3H6 SNX18 PGRMC2 YAE1 NUFIP1 SGCE HMGCR CCDC148 HSBP1 TWIST1 USP6 ICE1 U2SURP MEX3A RFK ZFAND1 PHF20L1 DIAPH2 FAABTP FNTA TNIK CNNM3 SEMA4B FMN1 CLVS2 LIN7A GABRA3 ITGA10 ONECUT2 MAPRE2 VMA22 NOVA1 KMT2C KANSL3 FBXO40 WDR44 LPGAT1 EIF4G3 PGM2L1 RORA LSM1 AFF1 CENPP GTPBP8 TOGARAM1 ZFAT H2BW2 TIGIT RARS1 POU3F2 CCDC102B KMT2E KIF3C TPM1 SEC23A ZNF232 GPR108 TNRC6A NPAS4 SLC4A5 LARP7 PTGR3 ENTPD4 ZNF638 ARL17B CRH TAB2 MTREX ANGPT2 TSC22D1 CD83 SPRY3 COL11A2 PHYHIPL ZNF182 RPA1 GFPT2 SLTM TRIM39 RNF130 ORMDL2 GPN1 FCGR2B ASPH PPM1K CHRM2 PMPCB WAPL GPR156 RAB10 VAMP7 CPSF6 IMMT RAB11FIP5 AIFM1 CNKSR2 SRSF3 JPT1 RIC8B NRDE2 FRG2B GDNF POU3F3 BTBD1 TMEM154 TTC27 ABCD2 DEFB132 POLQ NUTM2D PLXDC2 ASH2L SMAD7 FAXC SCAPER TENT2 SLC4A8 ZNF507 BNIP5 ADAT1 CLEC6A GALNT13 MARK1 CUL4B GAB3 ATP6V0D1 WDFY1 SEL1L2 LRP6 RNF217 CXXC4 SH3YL1 ROBO2 NCOA7 COX11 SPATA31H1 ARMCX4 KDM5A ADPRS PLPP3 BRD9 IFT38 MIDEAS PRR20D CA10 SPDYE1 HS3ST2 TRIP12 TUBA1C C3orf70 TTLL7 SPTBN1 XPO1 ATAD2 PIN4 SLC13A1 ARID2 RASA4 CCDC150 PASK NFIX INTS8 PLAGL2 PDIK1L ZNF24 IL6ST IL7R CCDC71 TMEM86A COPS8 PPP1R12B NEDD4 PRELID2 ZC3H12B OTC HAPLN1 ADAM22 CACNB3 VPS37A VPS13B COL25A1 FOXN3 TAFA5 NCKAP1L SMAD5 CORO2A DSTN SMYD4 ZDHHC5 RAB14 MNAT1 LIN52 ZNF570 CYP2R1 TNFSF13B TRAF3 CT47A6 YWHAB MBOAT2 TENM1 VIRMA TIMP3 KMT5B RBFOX2 ERCC5 BRAF SRSF4 HIPK2 TCERG1 FMNL3 ST18 SLC26A3 CCT3 AGL PAPPA2 ZBTB5 SMOC2 APOL3 IL36RN TAF4B HNRNPU ZNF229 CCR7 IRS2 C1orf21 KCNV1 LY6K SLC6A11 RNF139 SRP72 NCR3LG1 SMO CDC27 MYBL1 BRD8 NUDT9 DNAAF19 KDM3B SKAP1 NFATC2IP RBM33 SMC4 NKX6-1 ZWILCH MS4A6A ST7L ATXN7L2 SETD5 RIMKLA ZGRF1 SLC6A19 HDIP1 QRICH1 HNRNPLL TMOD3 LPIN2 PDE10A PDLIM2 ARL13B IL24 DCAF11 COMMD3-BMI1 DHX36 SACK1F RAB18 GOLGA8G MYOZ2 SAE1 ZNF322 ATG12 OTOGL DSCAM FTO JADE1 CSGALNACT2 NOTO DNAI3 MMS19 NEK3 LCP2 DHX57 PNN C1QTNF7 ELP1 GINS2 YWHAE YY1AP1 KRT222 PSMA3 WASF3 DCAF5 CCAR1 JADE3 ATXN1L CENPT WDR11 EPHA5 KPNA4 GFPT1 HLTF RAB3B EIF4E PCMTD2 ZNF618 SYNPO2L ZNF75D PHF21A DACT1 CAP2 YWHAG ALKBH8 DCAF1 CARS1 KIN CNTROB PSMA8 FAN1 STOX2 PFKM PTPRT USP31 ACER2 PRR23D1 SLC44A1 EMSY HOXC12 CHMP7 UBE2D4 PLCZ1 GPATCH8 CYP2U1 ANGPTL4 SPTAN1 BMS1 CWC15 ZBTB25 PIEZO2 ZNF19 ABCG5 AAK1 TOB2 ZNF395 GTF3C3 RUFY1 BTRC SERTAD2 DMAC1 SEC24D RINT1 RREB1 ZDHHC2 ZNF462 MSH3 ATRX ITPRID1 ZC3H13 PCDHB12 FBXO15 VEGFA BASP1 CD28 CHD7 CCN6 CDKN2AIP PLCE1 TOP2B GPATCH11 SETD2 NECAB1 ZBTB34 CNTN3 GLI2 DNAI7 DNAJC27 TBC1D32 ADPRM IGF2BP2 PDE7B VMA12 TMOD4 ERCC6L2 ACVR1C INTU PIK3CB VSNL1 CDK9 POTEE ARFGEF3 GUCA1C PDCD6IP WDR31 PFKFB2 TDRD6 MKLN1 NRK TAF4 ANKRD6 CYP17A1 SLC39A14 WDR33 NTM CEP350 PLP1 RPGR CLTB CAVIN1 MFHAS1 SYT11 FAM8A1 ATP6V1H IRAK3 HNRNPA1 WDR35 BACE1 LIFR NIPBL CNGB1 NT5E MYH10 ZNF655 POU2F2 KBTBD8 INO80C ARL5B TRMT11 CEBPZOS DCST1 KCTD19 ST6GAL1 DNAJC7 PRR20C SSPN VNN2 PPP2R2C DYNC1LI2 GUCY1A2 AK3 FOXG1 MISO1 FMC1-LUC7L2 LONP1 CHRDL1 SIM1 INO80 XPO4 FAM135B SKA3 PDIA4 MDGA2 SYCP2L BRMS1L PRR23D2 ELAVL4 ZSCAN31 C3orf52 ATXN7 PI4K2A STOML1 TMEM237 SFMBT1 RYBP PAK3 FAM168A MON2 GBP3 BUB1B CLCN3 FBXL5 ZNF134 LYSMD4 LAMC1 RBP7 ENPP1 DUSP10 CEP192 KIF15 PSMA5 LMAN2L WDR62 BTG1 HLA-DQA2 SAMHD1 PLPPR1 NFIA CDADC1 NKIRAS1 ZFP37 GALNT15 PIGP ZNF557 RRP1B CUL2 FABP7 RBM27 LRRK2 SESTD1 ZNF776 PUS7 ARMH1 YAF2 USP14 UFL1 PCSK6 NDC1 MYOM1 MSRB3 POM121L2 CDCA3 PTGS2 MTMR6 SMIM12 GOT2 BAZ1B CD300E PNLDC1 CERS3 WWC2 KCNK6 INTS9 PAX6 TEX30 PRMT9 UPF3B TEAD1 CLIP4 KIDINS220 C22orf39 NCAM2 SLC1A1 OPCML TAFA2 NUP107 ROCK2 RBSN POU2F1 PTBP3 MGAT3 MORC3 CD96 PER3 TMEM63C KLHL2 BTBD10 LDLR KLHL9 KIF23 PHF6 LRRC66 PTPRD CACNA1E MUC19 SPATA13 USP47 TGFA USP53 SSH2 DAG1 KPNA5 MAP3K2 RGMA CCNL1 DCAF8L1 POLD3 CDKL3 MOB4 GRM3 NFIB NSMCE2 TAMM41 RWDD4 COG4 PTCHD1 RBM45 POTEM FLII TRIM36 PLOD2 SLC41A3 USP6NL DCBLD2 LYZ RNASE11 MMP16 DGKG POU4F1 PLA2G12A AP1G1 CREG2 USP38 CFAP107 STPG2 ZMYM2 MARCKS LHX5 ZNF726 FN1 HBEGF WDFY4 GDF11 AMER2 ZNF326 KIF26B RIDA DTL ZNF644 NRN1 NAP1L5 CCDC62 NDST3 EHMT1 CENPE UNC5D NEDD9 KANSL1 SLC26A4 ACTR3 IGFL3 IBTK CNTNAP3 TBC1D24 GABRR1 ZBTB37 STRAP POTEG FBXO33 ANGPT1 SLC9C1 BACH1 NFX1 SAGE1 ZNF728 MYO9A ADD3 DYNLT5 BRINP3 MECP2 ELK4 ELP3 TBCCD1 SLC4A10 AMMECR1L SERBP1 MYLK MAP3K20 RALBP1 PLA2G4F EDRF1 SLC22A13 LRCH1 CTSC PLIN4 PLD1 CSTF3 CALB1 AZI2 PAK2 PLPP6 CDH2 TRA2B COL23A1 DDX21 SECISBP2L PCDH20 PPP2R2A RRBP1 ASXL2 ZNF780B ASCC3 COA5 KIAA1958 HECTD2 SNX11 PRMT3 TRIT1 NKD1 RRM1 STAG1 DNAH5 TCF12 OR7D2 COL12A1 BID C6orf62 PTGER3 CHAF1A MAPK8IP3 METAP2 ATR FOXR2 LRRCC1 CATSPERB NUDT21 WARS2 IGFBP2 LMNA UBALD1 USH2A GLI3 KDM7A TRPM3 RAB6A DGKB SPDYE2 SLC38A10 TMEM126A ASAH1 BTBD3 TPST2 RPGRIP1 KAZN EXOC4 KAT6A TRIM24 PAX3 TRMT1L SYT10 ACTR6 SNRK PHIP PIK3C3 CDH17 CYFIP2 CCDC25 EIF4ENIF1 ZNF620 USF3 SMARCA1 CPEB4 STT3B DNAJC16 MACROH2A1 SLITRK2 CAPRIN2 EPC1 AR CDK5RAP2 ACP6 ARMC10 NRAS YWHAH XYLB SPDYE3 RHOBTB3 TMEM200C ARSK COL6A6 BAMBI SARNP AK2 TRIB1 FBXO3 REV1 MYO18A IFI44L ZNF621 CTDSPL2 PPP1R3D PAX4 AVL9 CYB5R4 PBX1 SLCO1A2 CNKSR3 NBPF15 GAS7 SORL1 GNA13 GLYR1 PAN3 STK25 CFAP52 COLQ SNW1 OPHN1 THOC2 EIF4G1 PDGFA MZB1 NBPF12 KLF12 PLS3 E2F3 USP1 ZKSCAN2 TRPS1 PELP1 MTMR10 THRA NDUFAF6 CLDN12 SSMEM1 CPT1C STAMBP CLEC12A PRR15 TBL1XR1 HMBS IKZF3 DRC3 NEK5 PPP1R1C NRIP2 ARHGAP28 CEP41 PPP1R12A FOXE1 URI1 SFSWAP PAX7 UBXN7 ZNF501 DIO2 ASB11 RAPGEF4 CD47 EREG VGLL3 SURF4 PPARG TCF7L2 NAA30 MAGI1 CDC25A ILDR1 GLG1 TLL1 WDR64 BMP2 APEX2 CTNNA3 CCDC91 DOCK2 KCNH5 ADCY4 LRRC27 NUDT16 UPF1 LRRC15 UTP23 SAMD12 UBE4B RND3 BIVM PHLDB1 ZZZ3 TMEM212 NR3C2 ZMYND8 KRABD5 FAM124B TNPO1 TENT5A KCNMA1 GPATCH2L XCR1 DCLRE1B PRR23C QTMAN SCFD1 NUP155 EPN3 DNAJC13 SF3B1 TCF20 KLHL25 HPRT1 GABPB1 FBXL3 DLC1 STON2 FANCA EML5 PKHD1 COMMD7 CDH19 FAM135A PHACTR2 CCDC27 ZNF317 HELB OIT3 CETN3 RRP15 CCDC39 ADCY7 RFWD3 IPO7 SYNGR3 SSR1 ASXL1 SMAD2 PIGF AMER1 GCG ACSM2B ADGB UPF2 NOMO2 WWP2 ITGA7 GSG1L HOXA3 PSMD1 PIK3IP1 AQR TOX4 NHSL3 LMO7 GPAT4 ZNF106 MAGEL2 PRLR B3GALNT1 TNS3 BSND ZKSCAN5 ZBED8 ZDHHC21 ANKRD52 CACNG8 TRIAP1 FBXW11 RIOK3 PIGK SLC4A1AP CYP51A1 ANKRD36C AFF2 PCM1 EIF2B4 MAPRE1 C11orf16 EXOSC10 MYO10 CWH43 SKIDA1 PTN WDR26 SF3B2
